Paper: PMC9903816
Source: Rummagene, which extracts columns of genes from supplementary tables. Genes are given as human symbols even where the study used another organism, and not in the table's order.

Column: mmc4.xlsx-Sheet1-gene
Caption: and normal samples (Figure 2C). The resulting somatic SV truth set is presented in **Table S3**  Table S3. Truth set annotated, related to Figures 2 and 3
Genes (27): LINGO2, TMEM132D, WWOX, LHFPL3, PTEN, TRHDE, FHIT, ZNF483, ASAP1, LRRC3B, ITIH5, ANKLE1, ASPG, GRM8, CNOT1, LARGE1, ASIC3, EPHA5, SPAG17, BICC1, IMMP2L, DMD, RGS6, PIGU, NRG3, MAGI2, MACROD2
